Gene lists read by software from the paper's tables and supplementary files (Rummagene). Names were converted to human gene symbols, whatever the organism studied; row order is not kept.

Genes (10): F5, F10, F8, F12, F9, ATP5PF, F7, F11, F3, F2
Column: FSN3-4-679.nxml--Formulation

Paper: PMC5011374
